Paper: PMC8117016
Gene lists read by software from the paper's tables and supplementary files (Rummagene). Names were converted to human gene symbols, whatever the organism studied; row order is not kept.

Column: fphar-12-655989.nxml--Receptor
Caption: where they regulate gluconeogenesis, inflammation, lipolysis/lipogenesis, insulin sensitivity, energy expenditure, thermogenesis and food intake (**Table 1**)  Purinergic receptors in food intake and cell metabolismA1A2A, A2BP2X2P2X5P2X7P2Y1P2Y2P2Y4P2Y6
Genes (7): P2RX2 P2RY2 P2RY4 P2RX5 P2RY6 P2RY1 P2RX7
